Paper: PMC7294996
Source: Rummagene, which extracts columns of genes from supplementary tables. Genes are given as human symbols even where the study used another organism, and not in the table's order.

Column: NIHMS1560183-supplement-1560183_Supp_Dataset1.xlsx-HEK293T_screen-Unnamed_12
Caption: log2 fold-change (log2FC) gRNA enrichment between all bins and the unsorted input gRNA distribution (**Supplementary Data 1**)
Genes (20): CDKN2A PRPF19 PSMB2 ARCN1 NUP133 EIF3B NF1 SUPT5H PTEN TLNRD1 TSC2 SNRNP200 NF2 CHEK2 RB1 CCT7 SFPQ AARD PSMB6 PTCD1

Column: NIHMS1560183-supplement-1560183_Supp_Dataset1.xlsx-A375_screen-Unnamed_7
Caption: log2 fold-change (log2FC) gRNA enrichment between all bins and the unsorted input gRNA distribution (**Supplementary Data 1**)
Genes (100): FRMD4A HOXB9 CLCF1 RCN2 VARS1 EGFL7 JTB HEY1 KLHDC3 SLC45A3 SORT1 NCBP1 CDC5L CRLS1 BCL9L GRPEL1 DAB2 TCTA BTG3 RRM1 BTG2 SUPT6H GALNT2 PSMB6 CYBA DCTN4 KLF6 CCT7 CMTR1 SNIP1 PGAP4 SF3B1 EBPL HIPK2 SHROOM4 CAPN15 WDR75 CKAP4 SF3B3 BUB1B SFPQ MARVELD1 ARCN1 CACUL1 CHAMP1 MAGEH1 SMARCC2 HENMT1 SF3A1 COPS4 RTF1 PDCD11 SNX15 TSR2 PSMD1 RPA1 LMNB1 PECR TACO1 DUSP12 SYMPK PHLDA2 NUP133 ZBTB40 TTPAL NUP93 PRPF19 PSMB2 C1orf174 CDKN1A WDR43 ST6GALNAC4 TMEM184B AQR GLO1 IGFBP4 IBTK EIF3B SF3A2 GNA12 SPC25 HMGA2 DIAPH3 NEIL3 ITGA2 POLA1 BORA SH3PXD2B TXNDC11 HOXA10 NOC4L DESI1 TBC1D24 NENF SNRNP200 PWP2 RBM22 KIFC1 RAD54L2 QSOX2
